Source: Rummagene, which extracts columns of genes from supplementary tables. Genes are given as human symbols even where the study used another organism, and not in the table's order.

Genes (7): CCN1 CCNB1 CCND1 CCNE1 CDK1 GAPDH JCAD
Column: CTM2-14-e1630-s001.docx-2-Gene

Paper: PMC10955226
